Source: Rummagene, which extracts columns of genes from supplementary tables. Genes are given as human symbols even where the study used another organism, and not in the table's order.

Genes (5): MLH1, APC, CDKN2A, MGMT, RUNX3
Column: v1.xml-Table_2-Markers; v1.xml-Table_3-Markers

Paper: PMC4830918
